Source: Rummagene, which extracts columns of genes from supplementary tables. Genes are given as human symbols even where the study used another organism, and not in the table's order.

Genes (27): UNCX, HEYL, EGR3, NR2F6, AHDC1, HIF3A, XBP1, KMT2B, HLF, FOSB, HES5, NFIX, SOX9, RFX5, FOSL2, SIX3, RAX, CIC, SREBF1, OTP, FOXB1, PRR12, GLI1, FOXK1, MEF2D, SALL1, ZKSCAN2
Column: jciinsight-10-185159-s245.pdf-0-Unnamed_0

Genes (39): ESRRA, NR3C2, LCORL, BHLHE41, ESRRG, KLF8, NR1D1, NRF1, PBX1, KLF12, MEF2C, ETV6, ATF1, EBF1, BMAL1, ARID5B, ARNT, FLI1, NPAS2, AEBP1, ALX3, NR6A1, JUND, NPAS3, NFIA, BAZ2B, MBD2, BNC2, IRF2, JAZF1, KLF9, ARX, LIN28B, FOXP1, HDX, MBD3, FLYWCH1, GTF3A, MAF
Column: jciinsight-10-185159-s245.pdf-0-Unnamed_1

Genes (30): ZUP1, RBPJ, ZMAT4, SP8, TSHZ2, ZMAT1, PRMT3, PRRX2, ZBTB7C, ZEB1, SCMH1, SMYD3, ZFPM2, TEAD1, SCML4, RREB1, SMAD3, SOX5, THRB, ZFHX3, RFX4, SETBP1, PRDM6, ZBTB20, TERF1, PROX2, PRDM5, TET2, TCF7L1, TBX15
Column: jciinsight-10-185159-s245.pdf-1-Night_TF_in_Del_Ndn-Magel2_mice_69_items

Paper: PMC12016932
